Gene lists read by software from the paper's tables and supplementary files (Rummagene). Names were converted to human gene symbols, whatever the organism studied; row order is not kept.

Genes (16): AMY2B, CST1, CST2, CST3, CST4, CST5, CSTA, CSTB, FABP5, PFN1, PRH1, PRR4, SMR3B, SPRR1A, SPRR3, STATH
Column: v1.xml-Table_4-Protein_Name

Paper: PMC8579467
